Paper: PMC9570073
Source: Rummagene, which extracts columns of genes from supplementary tables. Genes are given as human symbols even where the study used another organism, and not in the table's order.

Column: ijms-23-11195.nxml--Name
Caption: and GAPDH were ordered from BGI, Shenzhen, China. The specific sequences are shown in **Table 1**  Primer sequences for RT-PCRGAPDHAQP1AQP3AQP4AQP5
Genes (5): AQP1, AQP3, AQP4, AQP5, GAPDH
